Paper: PMC6398373
Source: Rummagene, which extracts columns of genes from supplementary tables. Genes are given as human symbols even where the study used another organism, and not in the table's order.

Column: peerj-07-6464-s006.xlsx-Supplementary_Table_5-Table_S5_Short_listed_genes_from_whole_genome_expression_WGGX_assay_and_shRNA_experiments_for_pathway_analyses
Caption: the neem leaf extract treatment, resulting in a consolidated list of 321 non-redundant genes (**Table S5**)  Tables S5, S6 and S7Table S5. Short listed genes from whole genome expression (WGGX) assay and shRNA experiments for pathway analyses.Table S6. Results from pathway enrichment analyses performed using Reactome with a consensus list of 321 genes.Table S7. Drug interactions  Click here for additional data file
Genes (310): A4GALT, ABCA10, ABCC2, ABL2, ABTB2, ACOT11, ACP4, ACTA1, ACTB, ACTN2, ACY3, ADARB1, ADM2, ADRB1, AHSG, ALDH2, ALG2, ALMS1, ALOXE3, ANKRD37, APAF1, APOA2, ARL14, ARPC2, ARPC3, ARRB1, ASMT, ATF3, ATP6V1E1, B3GALT5, BAG3, BCL2L14, BCL2L2, CACNA1A, CACNA1F, CBS, CCL26, CCN2, CCNE1, CCNK, CD34, CD55, CDK19, CDK5R1, CDKN3, CELF2, CEP290, CETP, CGNL1, CHAC1, CHMP1B, CHRNA1, CHST4, CIT, CITED2, CLCF1, CLK1, CLU, COASY, CREBRF, CSE1L, CSNK1A1L, CSRNP1, CSRP3, CTSD, CTSS, CYP2F1, CYP4F11, DAPK3, DCTN1, DDIT3, DDIT4, DEDD2, DGKH, DHRS3, DHRS9, DNAJA4, DNAJB1, DNAJB4, DNAJB9, DRD4, DUSP1, DUT, EBP, EEA1, EED, EID3, EIF2B1, EIF3A, EIF4G3, EMP1, EMX2, ENPP7, EPHB3, ESM1, FABP3, FAM107B, FBLN1, FBXO30, FGF3, FOS, FOSB, FOXO4, G6PD, GABARAPL1, GADD45B, GALNS, GAMT, GCLC, GDF15, GDI2, GEM, GFPT2, GGCX, GIP, GLUD1, GMPPB, GNRHR, GPX6, GSTO2, GTF2H3, GTF2H4, GUCY1B1, GYS1, GYS2, GZMB, HBB, HBEGF, HERPUD1, HMOX1, HNF4A, HRAS, HS3ST3A1, HS6ST3, HSPA1A, HSPA1L, HSPB8, HTR6, IFNA21, IFNG, IL11, IL17D, IL17F, IL33R, IL3RA, IL4, IL6, INHA, INKA1, INPP5B, INPP5D, IPCEF1, ITGB7, JAG2, JAM2, KCNQ2, KDELR1, KIF11, KL, KLF2, KRAS, LBP, LIPF, LITAF, LRP1, LRPAP1, LRRC15, LTB, MAFF, MAGI1, MCM4, MEF2B, MEFV, MERTK, MLYCD, MXD1, MYCN, MYD88, MYOG, NAA10, NAV3, NCOA3, NDUFA8, NDUFS8, NEURL3, NMNAT1, NMNAT2, NPY2R, NR3C1, NSMCE2, NT5C1A, ORC1, OSBP2, OSGIN1, PARK7, PEBP1, PELI1, PGF, PIF1, PIK3C2B, PIM1, PIP4K2B, PITX2, PKM, PLA2G4C, PLK1, PLLP, PMAIP1, PMM1, PODXL, POLR2A, POLR2B, PON2, PPP1R15A, PRDM1, PRDX3, PRKDC, PRMT1, PSMA5, PSMA7, PSMD1, PSMD11, PSME1, PSRC1, PTAFR, PTCH1, PTGS2, PTPN9, PTPRH, RAD51, RAD54B, RAD9A, RBX1, RECQL5, RELB, REV1, RGCC, RGS16, RGS2, RHOB, RPA1, RPA2, RPL14, RPL30, RPL8, RPS13, S1PR5, SAMD4A, SAP18, SDHD, SESN2, SFRP1, SFRP4, SGMS2, SHISA5, SLC18A3, SLC22A12, SLC25A11, SLC2A4, SLC7A11, SMARCC2, SMC4, SMURF1, SNAP47, SOCS1, SPHK1, SPN, SPRED2, SPSB1, SRP19, SRP68, SSUH2, STX11, SUFU, SYN3, SYT1, TAGLN, TAT, TBX21, TBX3, TCF7L2, TCIRG1, TEAD2, TECR, TF, TGIF1, TIMP3, TLX1, TLX3, TM2D1, TNFRSF10A, TNFRSF18, TOLLIP, TOP1, TPK1, TRRAP, TUBA4B, TUT4, TXNRD1, UBE2M, UBTF, UGT2A3, ULK1, VDR, WEE1, WNT3, YARS1, YWHAG, ZC3H12A, ZFAND2A

Column: peerj-07-6464-s006.xlsx-Supplementary_Table_7-Table_S7_Drug_interactions_with_genes_perturbed_in_the_HSF1-based_pathways_and_the_TGFb_signaling_pathway
Genes (9): HMOX1, HSPA1A, HSPA1L, PIM1, PLK1, PTGS2, RHOB, SPHK1, VDR

Column: peerj-07-6464-s005.xlsx-Supplementary_Table_4-Table_S4_Changes_in_clonal_size_from_shRNA_experiments_with_leaf_extracts_for_drug_target_analyses
Caption: This represented 149 and 78 genes, respectively, where more than one shRNA were involved (**Table S4**)  Tables S3 and S4Table S3. Results from PCR amplification of the barcodes, in control and leaf-treated samples (200 ug/ml and 300 ug/ml), and ratios representing clonal size changes.Table S4. Changes in clonal size from shRNA experiments with leaf extracts for drug target  Click here for additional data file
Genes (221): A4GALT, ABCA10, ACOT11, ACP4, ACTA1, ACTB, ACTN2, ACY3, ADARB1, ADRB1, AHSG, ALG2, ALMS1, APAF1, APOA2, ARPC2, ARPC3, ARRB1, ASMT, ATP6V1E1, B3GALT5, BCL2L14, BCL2L2, CACNA1A, CACNA1F, CCNE1, CCNK, CD34, CDK19, CDK5R1, CDKN3, CELF2, CEP290, CETP, CHMP1B, CHRNA1, CHST4, CIT, CLU, COASY, CSE1L, CSNK1A1L, CSRP3, CTSD, CTSS, CYP2F1, DAPK3, DCTN1, DGKH, DNAJB9, DRD4, DUT, EBP, EEA1, EED, EIF2B1, EIF3A, EIF4G3, EMP1, EMX2, ENPP7, EPHB3, FABP3, FBLN1, FGF3, FOXO4, G6PD, GALNS, GAMT, GDI2, GGCX, GIP, GLUD1, GMPPB, GNRHR, GPX6, GSTO2, GTF2H3, GTF2H4, GUCY1B1, GYS1, GYS2, GZMB, HBB, HNF4A, HRAS, HS3ST3A1, HS6ST3, HSPA1L, HTR6, IFNA21, IFNG, IL17D, IL17F, IL3RA, IL4, INHA, INPP5B, INPP5D, IPCEF1, ITGB7, JAG2, JAM2, KCNQ2, KDELR1, KIF11, KL, KRAS, LBP, LIPF, LITAF, LRP1, LRPAP1, LRRC15, MAGI1, MCM4, MEF2B, MEFV, MERTK, MLYCD, MYCN, MYD88, MYOG, NAA10, NCOA3, NDUFA8, NDUFS8, NMNAT1, NMNAT2, NPY2R, NR3C1, NSMCE2, NT5C1A, ORC1, PARK7, PEBP1, PIK3C2B, PIP4K2B, PITX2, PKM, PLA2G4C, PLK1, PLLP, PMM1, PODXL, POLR2A, POLR2B, PON2, PRDX3, PRKDC, PRMT1, PSMA5, PSMA7, PSMD1, PSMD11, PSME1, PTAFR, PTCH1, PTPN9, RAD51, RAD54B, RAD9A, RBX1, RECQL5, RELB, REV1, RGS16, RPA1, RPA2, RPL14, RPL30, RPL8, RPS13, SAP18, SDHD, SFRP1, SFRP4, SHISA5, SLC18A3, SLC22A12, SLC25A11, SLC2A4, SMARCC2, SMC4, SMURF1, SNAP47, SPN, SPRED2, SRP19, SRP68, SUFU, SYN3, SYT1, TAT, TBX21, TCF7L2, TCIRG1, TEAD2, TECR, TF, TGIF1, TIMP3, TLX1, TLX3, TM2D1, TNFRSF10A, TNFRSF18, TOLLIP, TOP1, TPK1, TRRAP, TUBA4B, TUT4, UBE2M, UBTF, UGT2A3, VDR, WEE1, WNT3, YARS1, YWHAG
